Paper: PMC4190101 (part 3 of 4)
Gene lists read by software from the paper's tables and supplementary files (Rummagene). Names were converted to human gene symbols, whatever the organism studied; row order is not kept.

Column: pone.0108818.s005.xls-RS-PL-Gene
Caption: Lists of chosen features and their selection probability (breast cancer). (XLS)  Click here for additional data file
Genes (1256): AACS, ABAT, ABCA8, ABCD3, ABCG1, ABHD2, ACACB, ACE2, ACKR1, ACKR3, ACOT7, ACOX2, ACP1, ACSL3, ACTA1, ACTA2, ACTG2, ADAM12, ADAM9, ADAMDEC1, ADAMTS1, ADAMTS5, ADCY1, ADCY9, ADD3, ADGRG6, ADGRL4, ADH1B, ADIPOQ, ADIRF, ADM, ADRA2A, AEBP1, AGO3, AGR2, AGT, AGTR1, AKAP12, AKAP9, AKR1B10, AKR1C1, AKR1D1, ALB, ALCAM, ALDH1A1, ALDH1A3, ALDH2, ALDH3A2, ALDH3B2, ALDH5A1, ALDH6A1, ALOX15B, ALOX5, AMD1, AMIGO2, AMPH, ANGPTL2, ANK2, ANK3, ANO1, ANOS1, ANP32E, ANPEP, ANXA1, ANXA3, ANXA9, AOC3, APBB2, APOBEC3B, APOC1, APOD, AQP1, AQP3, AR, ARMCX2, ARNT2, ART3, ASCL1, ASNS, ASPH, ASPM, ASPN, ASS1, ATAD2, ATF3, ATP1B1, ATP2C2, ATP6V1C1, ATP8A2, ATXN1, ATXN7, AURKA, AZGP1, BAMBI, BARD1, BBIP1, BBOX1, BBX, BCHE, BCL11A, BCL2, BCL2A1, BEX1, BGN, BHLHE40, BHLHE41, BIRC3, BIRC5, BLNK, BLVRA, BMERB1, BMPR1B, BNIP3, BOP1, BRINP3, BSG, BTG1, BTG2, BTG3, BTN3A3, BUB1, BUB1B, C14orf132, C1QTNF3, C1R, C1S, C1orf115, C3, C3orf52, C7, CA12, CA2, CACNA1D, CACYBP, CADM1, CADPS2, CALD1, CALML3, CALML5, CALU, CAMK2N1, CAP2, CAPN6, CASD1, CASP1, CAV1, CAV2, CAVIN1, CCDC170, CCL18, CCL19, CCL2, CCL5, CCL8, CCN1, CCN2, CCN5, CCNA2, CCNB1, CCNB2, CCND1, CCND2, CCNE2, CCNG2, CCR7, CCT2, CD163, CD2, CD24, CD37, CD3D, CD44, CD46, CD52, CD55, CD69, CDC20, CDC50B, CDC6, CDH1, CDH11, CDH3, CDK1, CDKN1B, CDKN1C, CDKN2A, CDKN3, CDS1, CEACAM5, CEACAM6, CEBPG, CELF2, CELSR1, CELSR2, CENPF, CENPU, CEP55, CEP68, CERS6, CFB, CFD, CFH, CGA, CHAD, CHD7, CHGB, CHI3L1, CHRDL1, CHST1, CHST15, CILP, CITED2, CKS1B, CKS2, CLCA2, CLDN3, CLDN4, CLDN7, CLDN8, CLEC7A, CLGN, CLIC3, CLMN, CLSTN2, CLU, CNN1, COL10A1, COL11A1, COL14A1, COL16A1, COL1A1, COL1A2, COL2A1, COL3A1, COL4A5, COL5A1, COL5A2, COL6A1, COL6A2, COL6A3, COL9A3, COMP, COPA, CORO1A, COTL1, COX7A1, CP, CPA3, CPB1, CPD, CPE, CPVL, CRABP2, CRAT, CREBL2, CRIM1, CRIP1, CRISP3, CRISPLD2, CRNKL1, CRYAB, CRYZ, CSF2RB, CSGALNACT1, CSRP2, CST3, CST6, CSTA, CTAG2, CTSK, CTSS, CTSZ, CTTN, CUEDC1, CX3CL1, CX3CR1, CXADR, CXCL10, CXCL11, CXCL12, CXCL13, CXCL14, CXCL2, CXCL8, CXCL9, CYB561, CYB5A, CYBB, CYBRD1, CYFIP2, CYP1B1, CYP2A6, CYP2A7, CYP4B1, CYTIP, DAB2, DACH1, DACT1, DCAF10, DCLK1, DCN, DCPH1, DDA1, DDC, DDHD2, DDIT4, DDR2, DDX17, DDX21, DEFB1, DENND1B, DEPP1, DEPTOR, DHCR24, DHCR7, DHRS2, DHTKD1, DHX9, DICER1, DIO1, DIO2, DIXDC1, DKK3, DLC1, DLG5, DLGAP5, DLK1, DLX2, DMD, DNAAF11, DNAJC1, DNAJC12, DNALI1, DNPH1, DONSON, DPT, DPYD, DPYSL3, DSC2, DTL, DUSP1, DUSP4, DYNC1LI2, ECI2, ECM1, ECM2, ECT2, EDNRA, EEF1A2, EFEMP1, EFNB2, EGFR, EGR1, EGR2, EGR3, EHF, EIF4EBP1, EIF5A, ELAPOR1, ELF5, ELN, ELOVL2, ELOVL6, EMC2, EMCN, EMP1, EMP2, EN1, ENC1, ENO1, ENO2, ENOSF1, ENPP1, ENPP2, ENPP4, EPB41L4B, EPCAM, EPHX1, EPHX2, EPS8, ERAP2, ERBB3, ERBB4, ERLIN2, ESR1, ESRP1, ESRRG, ETFA, ETNK1, EVA1B, EVI2A, EVI2B, EVL, EXOSC4, EZH2, EZR, F12, F13A1, F2R, F3, FABP4, FABP5, FABP7, FADS2, FAM13A, FAM171A1, FAM234B, FAP, FAT1, FBLN1, FBLN2, FBN1, FBP1, FCER1A, FERMT2, FGF13, FGFR1, FGFR2, FGFR3, FGG, FGL2, FHL1, FHL2, FILIP1L, FKBP11, FKBP1B, FKBP4, FKBP5, FLRT3, FMO2, FMO5, FMOD, FN1, FNDC3B, FOLR1, FOS, FOSB, FOXA1, FOXM1, FOXN3, FRY, FRZB, FST, FSTL1, FUT8, FXYD3, FYN, FZD1, FZD6, FZD7, G0S2, GABBR2, GABRP, GALNT10, GALNT6, GALNT7, GAS1, GAS7, GASK1B, GATA3, GATA6, GATAD1, GATM, GBP1, GBP2, GCH1, GDF15, GEM, GFRA1, GGH, GIMAP6, GINS1, GINS2, GJA1, GLA, GLCE, GLIPR1, GLRB, GLUL, GMDS, GNAS, GNG11, GNG12, GNLY, GOLGA8A, GOLM1, GOSR1, GP2, GPC3, GPC4, GPD1L, GPM6B, GPNMB, GPR37, GPRC5A, GPRC5B, GPX3, GRAMD2B, GRB14, GRB7, GREB1, GREM1, GRIA2, GRP, GSE1, GSPT2, GSTM1, GSTM2, GSTM3, GSTP1, GSTT1, GTPBP4, GUCY1A1, GULP1, GZMA, GZMB, GZMK, H1-2, H2BC12, H2BC21, H2BC5, H2BC9, H3C10, HACD3, HBB, HDGFL3, HELLS, HERC5, HERC6, HES1, HHEX, HK2, HLA-DMA, HLA-DPA1, HLA-DPB1, HLA-DQB1, HLA-DQB2, HLA-DRA, HMGB2, HMGB3, HMGCR, HMGCS2, HNMT, HOXA5, HOXB2, HOXB6, HOXB7, HOXC6, HPGD, HPN, HSD17B11, HSD17B2, HSP90AB1, HSPA2, HSPB1, HSPB8, HSPD1, HTATIP2, HTRA1, ID1, ID4, IDH2, IDI1, IDO1, IER3, IFI16, IFI44, IFI44L, IFI6, IFIH1, IFIT1, IFIT3, IGF1, IGF1R, IGF2BP2, IGFBP2, IGFBP4, IGFBP6, IKBKB, IL13RA1, IL17RB, IL1R1, IL20RA, IL27RA, IL2RG, IL32, IL6ST, IL7R, IMPA2, INAVA, INHBA, INPP4B, INSR, IQGAP2, IRF8, IRS1, IRS2, IRX5, ISG15, ISG20, ISLR, ITGB6, ITGBL1, ITM2A, ITPR1, ITPRID2, JAG1, JCHAIN, JPT1, JUN, JUNB, KANK1, KAT6B, KCND3, KCNE4, KCNJ3, KCNS3, KCTD12, KCTD3, KDM4B, KHDRBS3, KIAA0040, KIF11, KIF13B, KIF4A, KIF5C, KIT, KLF2, KLF4, KLF9, KLK10, KLK11, KLK5, KLK6, KMO, KPNA2, KRIT1, KRT14, KRT15, KRT16, KRT18, KRT19, KRT23, KRT5, KRT6A, KRT6B, KRT7, KRT81, KYNU, LAMA2, LAMA3, LAMA4, LAMB1, LAMB2, LAMB3, LAMP3, LAMP5, LAPTM4B, LBP, LCK, LCN2, LDB2, LDHB, LDLRAD4, LEF1, LEP, LEPR, LGALS8, LHFPL6, LIMCH1, LMO4, LOX, LOXL1, LOXL2, LPAR1, LPAR6, LPIN1, LPL, LRBA, LRIG1, LRP2, LRP8, LRRC1, LRRC15, LRRC17, LSM4, LSR, LTB, LTF, LY6E, LY75, LY96, LYN, LYZ, LZTFL1, MACIR, MAD2L1, MAGEA3, MAGEA6, MAGED2, MAGI2, MAN1A1, MAOA, MAOB, MAP1B, MAP2K4, MAPT, MB, MBP, MCCC2, MCM10, MCM2, MCM4, MCM5, MCM7, ME1, MED1, MED13, MEGF9, MEIS2, MELK, MET, MEX3D, MFAP3L, MFAP4, MFAP5, MGLL, MGP, MIA, MID1, MLLT11, MLPH, MMP1, MMP11, MMP12, MMP2, MMP7, MN1, MRC1, MREG, MRPS17, MRPS30, MRTFB, MS4A1, MS4A4A, MSH6, MSLN, MSMB, MSMO1, MTA1, MTFR1, MTUS1, MUC1, MUC16, MX1, MXRA5, MYB, MYBL1, MYBPC1, MYH11, MYL9, MYLK, MYO10, MYO6, MYOF, MZB1, N4BP2L2, NAT1, NAV3, NBEA, NBN, NCALD, NCAPG, NCOR2, NDC80, NDRG1, NDRG2, NEBL, NEDD9, NEK2, NETO2, NFASC, NFAT5, NFIB, NFIL3, NHERF1, NIBAN1, NID1, NID2, NKAIN1, NKTR, NKX3-1, NLGN4X, NLRP2, NME1, NME5, NMU, NNMT, NNT, NOVA1, NPR3, NPY1R, NQO1, NR1D2, NR2F1, NR2F2, NR3C1, NR4A2, NRIP1, NRIP3, NRN1, NRP1, NT5DC2, NTRK2, NTS, NUCB2, NUDT21, NUMA1, NUSAP1, OAS1, OAS2, OAS3, OASL, OBSL1, ODC1, OGN, OLFM1, OLFM4, OLFML3, OMD, OPN3, OPRPN, OSBPL1A, OSBPL8, OSR2, OXTR, PADI2, PAFAH1B3, PAICS, PALLD, PALMD, PAPSS2, PAWR, PBK, PBX1, PCBP2, PCLAF, PCSK1, PDE4A, PDE4B, PDE8B, PDGFC, PDGFD, PDGFRA, PDGFRL, PDLIM1, PDLIM4, PDLIM5, PDXK, PDZD2, PDZK1, PDZRN3, PEG10, PEG3, PERP, PFKP, PFN2, PGBD5, PGR, PHB1, PHGDH, PHLDA2, PIEZO2, PIK3R1, PIP, PIR, PITX1, PKP1, PLA2G2A, PLA2G7, PLAAT1, PLAAT4, PLAC8, PLAGL1, PLAT, PLAU, PLCL1, PLEKHB1, PLIN1, PLK2, PLN, PLOD2, PLPBP, PLPP1, PLPP3, PLSCR1, PLSCR4, PLXNC1, PMAIP1, PMP22, PNISR, PNMA2, PNP, POLR2E, POLR2K, POSTN, POU2AF1, PPAT, PPCS, PPIB, PPIF, PPP1R1A, PPP1R3C, PRAME, PRC1, PRELID3B, PRELP, PRKACB, PRKAR2B, PRKCB, PRNP, PROM1, PROS1, PRPS1, PRSS23, PSD3, PSMA7, PSMB9, PSMD3, PSMG1, PTGDS, PTGER3, PTGER4, PTGES, PTGIS, PTHLH, PTP4A2, PTPN12, PTPRC, PTPRK, PTPRN2, PTTG1, PTX3, PVALB, PXDN, PYCARD, PYGL, QDPR, QKI, QPRT, RAB11FIP1, RAB31, RAB38, RAB40B, RABEP1, RABEP2, RAC2, RACGAP1, RAD21, RAD51AP1, RAI2, RAP1GDS1, RAP2A, RARRES1, RASA1, RASGRP1, RBPMS, RCAN1, RECK, REEP1, REPS2, RET, RETREG1, RFC4, RGCC, RGS2, RGS5, RHOB, RHOQ, RIDA, RIGI, RLN2, RMND1, RNASE4, RND3, ROBO1, ROPN1B, RPS6KA2, RRAS2, RRM2, RSAD2, RSRP1, RTN1, RTP4, RUNX1T1, RUNX3, S100A1, S100A14, S100A4, S100A7, S100A8, S100A9, S100B, S100P, SAMSN1, SAP30, SASH1, SATB1, SCAMP1, SCCPDH, SCD, SCGB1D2, SCGB2A1, SCGB2A2, SCNN1A, SCRG1, SCUBE2, SDC1, SEC14L2, SEC63, SEL1L3, SELENBP1, SELL, SEMA3B, SEMA3C, SERINC3, SERPINA1, SERPINA3, SERPINA5, SERPINB5, SERPINE1, SERPINE2, SERPINF1, SERPING1, SERPINI1, SETBP1, SEZ6L2, SF1, SFPQ, SFRP1, SFRP4, SGCE, SH3BGRL, SHANK2, SHTN1, SIAH2, SIDT1, SIGLEC15, SKP2, SLAMF8, SLC16A3, SLC16A6, SLC16A7, SLC19A2, SLC1A1, SLC1A4, SLC24A3, SLC25A24, SLC26A3, SLC27A2, SLC2A10, SLC39A4, SLC39A6, SLC44A4, SLC4A7, SLC52A2, SLC6A14, SLC7A5, SLC9D1, SLIT2, SLPI, SMARCA1, SMARCA2, SMC4, SMCO4, SMN1, SNAI2, SNRPA1, SNRPD1, SNX10, SOBP, SOCS2, SORBS1, SORBS2, SORD, SORL1, SOX10, SOX11, SOX9, SPAG6, SPARCL1, SPDEF, SPEN, SPIN1, SPOCK1, SPON1, SPP1, SPRED2, SPRY1, SPRY2, SPTSSA, SQLE, SRD5A1, SREBF1, SRGN, SRPX, SRRM2, SSPN, ST14, ST6GALNAC2, STAT1, STC1, STC2, STEAP1, STIP1, STK26, STK3, STK39, STMN1, STOM, SUB1, SULF1, SUSD4, SYBU, SYNE3, SYNM, SYT1, SYT17, TACSTD2, TAGLN, TAP1, TARP, TBC1D9, TBX3, TCEAL1, TCEAL4, TCF4, TCF7L2, TCIM, TCN1, TDO2, TF, TFAP2A, TFAP2B, TFF1, TFF3, TFPI, TFRC, TGFB1I1, TGFBR3, THBD, THBS2, THBS4, TIMP3, TIMP4, TJP3, TK1, TM4SF1, TMC5, TMEM135, TMEM158, TMEM47, TMEM97, TMPRSS3, TNC, TNFAIP3, TNFAIP6, TNFAIP8, TNFRSF21, TNFSF10, TNNT1, TNS1, TOM1L1, TOP2A, TOX3, TP53, TP63, TPBG, TPD52, TPD52L1, TPM2, TPSAB1, TPSB2, TPX2, TRA2A, TRAK2, TRIB2, TRIM2, TRIM22, TRIM29, TRIP13, TRPS1, TSPAN1, TSPAN5, TSPAN6, TSPAN7, TSPAN8, TSPYL5, TTC39A, TTK, TTYH1, TUBA4A, TUBB2B, TUBG1, TWF1, TXNIP, TYMS, UBE2C, UBE2E3, UBE2I, UBE2S, UBE2V2, UGCG, UGDH, UGT2B28, USP1, USP18, VAV3, VCAM1, VCAN, VEGFA, VGLL1, VTCN1, VWF, WFDC2, WIF1, WIPF1, WLS, WNT4, WNT5A, WWP1, WWTR1, XAF1, YBX3, YES1, YTHDC2, YWHAZ, ZBTB16, ZBTB18, ZBTB20, ZBTB38, ZCCHC24, ZDHHC11, ZEB1, ZFP36, ZFP36L1, ZFP36L2, ZFPM2, ZIC1, ZKSCAN1, ZNF217, ZNF395, ZNF423, ZNF552, ZSCAN18, ZWINT

Column: pone.0108818.s005.xls-RS-L-Gene
Caption: Lists of chosen features and their selection probability (breast cancer). (XLS)  Click here for additional data file
Genes (1304): AACS, AAMDC, ABAT, ABCD3, ABCG1, ABHD2, ACACB, ACBD3, ACE2, ACKR3, ACOT7, ACOX2, ACSL1, ACSL3, ACSM1, ACTA1, ACTG2, ACTR6, ADAM9, ADAMDEC1, ADAMTS1, ADAMTS5, ADCY9, ADD3, ADGRG6, ADH1B, ADI1, ADIPOQ, ADIRF, ADM, ADRA2A, AGA, AGL, AGT, AGTR1, AHNAK2, AKAP9, AKR1B10, AKR1C1, AKR1C3, AKR1D1, AKR7A3, ALB, ALCAM, ALDH1A1, ALDH1A3, ALDH2, ALDH3A2, ALDH3B2, ALDH5A1, ALDH6A1, ALDH7A1, ALOX15B, AMD1, AMFR, AMIGO2, AMMECR1, AMPH, ANK2, ANK3, ANKRD36B, ANO1, ANOS1, ANP32E, ANPEP, ANXA3, ANXA9, APOBEC3B, APOBEC3G, APPBP2, AQP1, AQP3, AR, ARHGAP29, ARL4C, ARMCX1, ARMCX2, ARNT2, ARPC4, ART3, ASAP2, ASCL1, ASNS, ASPH, ASPM, ASRGL1, ASS1, ATAD2, ATF3, ATP1B1, ATP2A3, ATP2B1, ATP2C2, ATP6V0E2, ATP6V1A, ATP6V1C1, ATP8A2, ATP8B1, ATXN1, ATXN7, AURKA, AUTS2, AZGP1, B4GALT1, BACE2, BAG1, BAG2, BAMBI, BARD1, BASP1, BBIP1, BBOX1, BBX, BCHE, BCL2, BEX1, BEX4, BHLHE41, BIRC3, BLNK, BLVRA, BMERB1, BMPR1B, BNIP3, BOP1, BRINP2, BRINP3, BSG, BST2, BTBD3, BTG1, BTG2, BTG3, BTN3A2, BTN3A3, BUB1B, C14orf132, C1QB, C1R, C1S, C1orf115, C1orf116, C3, C3orf52, C8orf33, CA2, CACNA1D, CACYBP, CADM1, CADPS2, CALD1, CALML3, CALML5, CALU, CAMK2N1, CAP2, CAPG, CAPN6, CARTPT, CASD1, CASK, CAV1, CBR4, CCDC91, CCL19, CCL5, CCL8, CCN1, CCNA2, CCNB2, CCND1, CCND2, CCNE2, CCNG2, CCT2, CD14, CD163, CD24, CD36, CD37, CD3D, CD44, CD46, CD52, CD55, CD59, CD69, CDC42, CDC42BPA, CDC42EP3, CDC50B, CDH1, CDK1, CDKN1B, CDKN1C, CDKN2A, CDKN3, CDS1, CEACAM1, CEACAM5, CEACAM6, CEBPG, CELF2, CELSR1, CELSR2, CENPF, CENPU, CEP15, CFB, CFD, CGA, CHAD, CHD7, CHGB, CHI3L1, CHI3L2, CHN2, CHPT1, CHRNA9, CHST1, CITED2, CKB, CKS1B, CKS2, CLCA2, CLDN3, CLDN7, CLDN8, CLEC7A, CLGN, CLIC3, CLIC4, CLK1, CLMN, CLSTN2, CLU, CNIH4, CNN1, CNN3, CNTNAP2, COBL, COCH, COL11A1, COL14A1, COL15A1, COL16A1, COL18A1, COL2A1, COL4A5, COL4A6, COL6A2, COL6A3, COL9A3, COLEC12, COPA, CORO1A, CP, CPA3, CPB1, CPD, CPE, CPM, CPNE3, CPVL, CRABP2, CRAT, CRIM1, CRIP1, CRIP2, CRISP3, CRYZ, CSF2RB, CSGALNACT1, CSN3, CST1, CST4, CST6, CSTA, CTAG2, CTSD, CTTN, CUEDC1, CX3CL1, CX3CR1, CXADR, CXCL11, CXCL12, CXCL13, CXCL14, CXCL2, CXCL8, CXCR4, CYBRD1, CYFIP2, CYP1B1, CYP2A6, CYP2A7, CYP4B1, CYP4F8, CYTIP, DCAF7, DCN, DDC, DDHD2, DDIT4, DDX17, DDX60, DEFB1, DEGS1, DENND1B, DEPTOR, DERL1, DHCR24, DHCR7, DHRS2, DHTKD1, DHX9, DICER1, DIO1, DIO2, DIXDC1, DKK1, DKK3, DLC1, DLG5, DLGAP5, DLK1, DLX2, DMD, DNAAF11, DNAJC1, DNAJC10, DNAJC12, DNAJC15, DNALI1, DNPH1, DOCK4, DONSON, DPT, DPYD, DPYSL3, DRC9, DSC2, DSC3, DSP, DTL, DUSP1, DUSP10, DUSP4, DUSP5, DUSP6, E2F3, ECI2, ECM1, ECT2, EDNRA, EEF1A2, EFEMP1, EFHD1, EFNB2, EFS, EGFL6, EGR1, EGR2, EGR3, EHF, EIF2S3, EIF4EBP1, EIF5A, ELF5, ELN, ELOVL2, ELOVL6, EMC2, EMCN, EMP1, EMP2, EN1, ENAH, ENO2, ENOSF1, ENPP1, ENPP2, ENPP4, EPB41L3, EPB41L4B, EPCAM, EPHX1, EPHX2, EPS8, EPYC, ERAP1, ERAP2, ERBB2, ERBB4, ERLIN2, ESRRG, ETFA, ETNK1, ETV1, EVA1B, EVI2A, EVL, EXOC2, EZH2, EZR, F12, F13A1, F2RL1, F3, FABP4, FABP5, FABP7, FADS2, FAH, FAIM2, FAM13A, FAM234B, FAR2, FAS, FASN, FAT1, FBLN1, FBN2, FCER1A, FCGBP, FCGR2B, FCMR, FERMT2, FGB, FGF13, FGFR1, FGFR2, FGFR3, FGFR4, FGG, FHL1, FHL2, FILIP1L, FKBP11, FKBP4, FKBP5, FLRT3, FMO5, FMOD, FN1, FNBP1L, FOLR1, FOSB, FOXI1, FOXM1, FOXN3, FRZB, FST, FUT8, FXYD3, FYN, FZD1, FZD6, FZD7, G0S2, GABBR2, GABRP, GAD1, GALNT10, GALNT6, GALNT7, GASK1B, GATA3, GATA6, GATM, GBP2, GCH1, GDF15, GEM, GFRA1, GGH, GINS2, GJA1, GLA, GLIPR1, GLRB, GLRX, GLUL, GMDS, GMNN, GNAS, GOLGA4, GOLGA8A, GOLIM4, GOLM1, GP2, GPC3, GPD1L, GPM6B, GPNMB, GPR137B, GPR37, GPRC5A, GPRC5B, GPX3, GRB14, GRB7, GREB1, GREM1, GRIA2, GRP, GSE1, GSK3B, GSPT2, GSTM1, GSTM2, GSTM3, GSTM5, GSTP1, GSTT1, GSTT2, GUCY1A1, GULP1, GZMA, GZMB, H1-2, H2AC6, H2BC12, H2BC21, H2BC5, H3C10, H4C11, HACD3, HBB, HDGFL3, HEBP1, HELLS, HERC5, HEY1, HGD, HHEX, HIGD1A, HK2, HLA-DMA, HLA-DPA1, HLA-DPB1, HLA-DQA1, HLA-DQB1, HLA-DRA, HMG20B, HMGB3, HMGCR, HMGCS2, HMOX1, HNRNPD, HOMER1, HOPX, HOXA5, HOXB2, HOXB6, HOXB7, HOXC10, HOXC6, HPD, HPGD, HSD17B1, HSD17B11, HSD17B2, HSP90AB1, HSPA2, HSPB1, HSPB8, HTATIP2, ICAM1, ID1, ID4, IDH2, IDI1, IER3, IFI16, IFI35, IFI44, IFI44L, IFIT1, IFIT3, IFITM1, IFRD1, IGF1, IGF1R, IGF2BP2, IGFBP2, IGFBP3, IGFBP4, IGFBP5, IGFBP6, IGSF1, IL13RA1, IL17RB, IL1R1, IL1RN, IL20RA, IL27RA, IL2RG, IMPA2, INAVA, INHBA, INPP4B, INSM1, IQCK, IQGAP2, IRF7, IRS1, IRS2, ISG15, ISG20, ISLR, ISOC1, ISYNA1, ITGAM, ITGB4, ITGB6, ITGBL1, ITM2A, ITPR1, ITPR2, ITPRID2, JADE3, JAG1, JCHAIN, JPT1, JUN, JUND, KANK1, KAT6B, KCND3, KCNE4, KCNJ3, KCNK1, KCNK3, KCNMA1, KCNS3, KCTD12, KDELR3, KHDRBS3, KIAA0040, KIF11, KIF13B, KIF4A, KIF5C, KIT, KLF4, KLF9, KLHL27, KLK10, KLK11, KLK5, KMO, KRAS, KRIT1, KRR1, KRT15, KRT16, KRT19, KRT23, KRT6A, KRT6B, KRT7, KRT8, KRT81, KTN1, KYNU, LALBA, LAMA2, LAMA3, LAMB1, LAMB2, LAMB3, LAMP5, LAPTM4B, LBP, LCK, LCN2, LDHB, LDLRAD4, LEF1, LGALS3BP, LGALS8, LIMCH1, LMO4, LOX, LOXL1, LPL, LRBA, LRIG1, LRP2, LRRC1, LRRC17, LRRC31, LTB, LTF, LY6E, LY75, LY96, LYPLA1, LYST, LZTFL1, MACIR, MAD2L1, MAFF, MAGEA12, MAGEA3, MAGEA6, MAN1A1, MANSC1, MAOA, MAOB, MAPT, MARCKS, MB, MBNL2, MCCC2, MCM10, MCM4, MCM7, MDK, ME1, MED1, MED24, MEGF9, MEIS2, MELK, MEST, MET, METRN, MEX3D, MFAP2, MFAP3L, MFAP4, MFAP5, MGLL, MGP, MIA, MID1, MLF1, MLLT11, MMD, MMP1, MMP10, MMP11, MMP12, MMP13, MMP3, MMP7, MN1, MOCOS, MPPED2, MRC1, MREG, MRPS28, MRPS30, MRTFB, MS4A1, MS4A4A, MSH6, MSLN, MSMB, MSMO1, MT1M, MT1X, MTA1, MTCL1, MTFR1, MTSS1, MUC1, MUC16, MUC5B, MX1, MXRA5, MYB, MYBPC1, MYC, MYH11, MYLK, MYO10, MYO1B, MYO6, MZB1, N4BP2L2, NAA15, NAMPT, NAT1, NAV2, NAV3, NBEA, NBN, NCALD, NCAPG, NCOR2, NDP, NDRG1, NEBL, NEDD9, NEFH, NET1, NFASC, NFIB, NFIL3, NHERF1, NIBAN1, NKX3-1, NLGN4X, NLRP2, NMU, NNT, NPR3, NPY1R, NQO1, NR2F1, NR2F2, NR3C1, NR4A2, NRCAM, NREP, NRIP1, NRIP3, NRN1, NRP1, NSG2, NT5DC2, NTRK2, NTS, NUCB2, NUDT21, NUMA1, NUPR1, NUSAP1, OAS1, OAS2, OAS3, OASL, OBSL1, ODC1, OGN, OLFM1, OLFM4, OMD, ORM1, OSBPL1A, OSBPL8, OSR2, OXTR, PADI2, PAICS, PALLD, PAPSS2, PAWR, PBK, PBX1, PCLAF, PCP4, PCSK1, PDE4A, PDE4B, PDE8B, PDGFC, PDGFD, PDGFRA, PDLIM1, PDLIM3, PDLIM4, PDLIM5, PDPK1, PDZK1, PDZK1IP1, PDZRN3, PEG10, PEG3, PFKFB3, PFKP, PFN2, PGAP3, PGBD5, PGGHG, PGR, PHB1, PHLDA1, PHLDA2, PHYH, PI15, PIEZO2, PIK3R1, PIP, PIR, PITX1, PKN2, PKP1, PLA2G2A, PLAAT1, PLAAT2, PLAAT3, PLAAT4, PLAC8, PLAGL1, PLAT, PLAU, PLCB1, PLEC, PLEKHA5, PLEKHB1, PLEKHF2, PLK2, PLN, PLPBP, PLPP1, PLPP2, PLPP3, PLSCR1, PLSCR4, PLXNC1, PMAIP1, PMEPA1, PNMA2, PNMA8A, PNMT, POLR3K, POMZP3, PON3, POSTN, POU2AF1, PPAT, PPCS, PPFIA1, PPIB, PPIF, PPL, PPM1H, PPP1R1A, PPP1R3C, PPP3CA, PQBP1, PRAME, PRC1, PRELID3B, PRKACB, PRKAR2B, PRKCB, PRNP, PRODH, PROS1, PRP4K, PRPS1, PRR15L, PRRC2C, PRRG4, PRSS23, PRSS8, PSCA, PSD3, PSMB9, PSMD3, PSMG1, PSPH, PTGDS, PTGER3, PTGES, PTGIS, PTGS2, PTHLH, PTP4A1, PTP4A2, PTPN12, PTPRC, PTPRK, PTPRN2, PTTG1, PURA, PVALB, PXDN, PYCARD, PYGL, QKI, QPCT, QPRT, RAB11FIP1, RAB31, RAB38, RAB40B, RABEP2, RABGAP1L, RAC2, RACGAP1, RAD21, RAD51AP1, RAMP1, RAP1GDS1, RAP2C, RARRES1, RASGRP1, RBBP8, RBM25, RBP1, RBPMS, RCAN1, REEP1, REPS2, RET, RETREG1, RFC4, RGCC, RGS1, RGS2, RGS5, RHOBTB3, RIGI, RLN2, RMND1, RNASE1, RNASE4, RND3, RNF128, ROBO1, ROPN1B, RPL39L, RPS21, RRAGD, RRAS2, RRM2, RSRP1, RTN1, RTP4, RUFY3, S100A1, S100A14, S100A2, S100A4, S100A7, S100A8, S100A9, S100B, S100G, S100P, SAP30, SASH1, SATB1, SAV1, SCAMP1, SCCPDH, SCD, SCG5, SCGB1D2, SCGB2A1, SCGB2A2, SCNN1A, SCRG1, SCRN1, SCUBE2, SDC1, SDC2, SEC14L2, SEL1L3, SELENBP1, SELENOP, SELL, SEMA3C, SERHL2, SERINC3, SERPINA1, SERPINA5, SERPINA6, SERPINB5, SERPINE1, SERPINE2, SERPINF1, SERPINI1, SETBP1, SEZ6L2, SF1, SFN, SFPQ, SFRP1, SFRP4, SGCB, SGCE, SH3BGRL, SH3BP4, SH3BP5, SH3YL1, SHANK2, SHTN1, SIAH2, SIDT1, SIGLEC15, SIX1, SKAP2, SLC12A2, SLC16A1, SLC16A3, SLC16A6, SLC1A1, SLC1A4, SLC24A3, SLC25A24, SLC25A36, SLC26A2, SLC27A2, SLC2A10, SLC2A3, SLC35A3, SLC38A1, SLC39A4, SLC39A6, SLC39A8, SLC4A4, SLC4A7, SLC52A2, SLC5A3, SLC6A14, SLC6A8, SLC7A5, SLC9D1, SLIT2, SLPI, SMAD1, SMARCA1, SMARCA2, SMC3, SMC4, SMN1, SMPDL3A, SMYD3, SNX10, SOBP, SOCS2, SORBS1, SORBS2, SORL1, SOSTDC1, SOWAHC, SOX11, SOX4, SOX9, SP110, SPAG16, SPAG6, SPARCL1, SPATA20, SPOCK1, SPON1, SPP1, SPTLC2, SPTSSA, SQLE, SRD5A1, SREBF1, SRI, SRRM2, SRSF6, SSBP2, SSPN, ST6GALNAC2, ST6GALNAC5, STC1, STEAP1, STK26, STK3, STK39, STMN1, STOM, SUB1, SULF1, SULT1A1, SUSD4, SYBU, SYNE3, SYNM, SYT1, SYT17, TACSTD2, TARP, TASOR2, TBL1X, TBL1XR1, TBX3, TCEAL1, TCEAL9, TCF4, TCIM, TCN1, TDO2, TF, TFAP2A, TFAP2B, TFAP2C, TFF1, TFF3, TFPI, TFPI2, TFRC, TGFBR3, THBD, THBS1, THBS4, TIMP3, TIMP4, TK1, TLE1, TM4SF1, TMC5, TMEM135, TMEM176B, TMEM45A, TMEM47, TMEM97, TMPO, TMPRSS3, TNC, TNFAIP6, TNFAIP8, TNFRSF21, TNFSF10, TNIK, TNNT1, TOM1L1, TOP2A, TOX3, TP53, TP63, TPBG, TPD52, TPD52L1, TPM2, TPSAB1, TPSB2, TPX2, TRA2A, TRAF5, TRAK2, TRH, TRIB1, TRIB2, TRIL, TRIM2, TRIP13, TRPA1, TRPS1, TSPAN1, TSPAN5, TSPAN6, TSPAN8, TSPYL5, TTC39A, TTK, TTYH1, TUBB2A, TUBB2B, TUBG1, TUSC3, TWF1, TXNIP, TYMS, UBE2C, UBE2E3, UBE2I, UBE2S, UBE2V2, UCHL1, UGCG, UGDH, UGT2B28, USP1, VAMP3, VAV3, VCAM1, VEGFA, VEZF1, VGLL1, VTCN1, WASHC4, WDR1, WFDC2, WIF1, WIPF1, WIPI1, WLS, WNT4, WNT5A, WT1, WWOX, WWP1, YES1, YWHAZ, ZBTB18, ZBTB20, ZCCHC24, ZDHHC11, ZFP36L1, ZFP36L2, ZFPM2, ZIC1, ZKSCAN1, ZNF12, ZNF148, ZNF292, ZNF395, ZNF652, ZNF91, ZSCAN18, ZWINT

Column: pone.0108818.s005.xls-PL-Gene
Caption: Lists of chosen features and their selection probability (breast cancer). (XLS)  Click here for additional data file
Genes (766): ABAT, ABCA8, ACACB, ACKR1, ACOT7, ACTA2, ACTG2, ADAM12, ADAM9, ADAMDEC1, ADAMTS1, ADAMTS5, ADCY1, ADCY9, ADD3, ADGRG6, ADGRL4, ADH1B, ADIPOQ, ADIRF, ADM, ADRA2A, AEBP1, AGR2, AGTR1, AKAP12, AKAP9, AKR7A3, ALB, ALDH1A1, ALDH3A2, ALDH3B2, ALDH6A1, ALOX15B, AMD1, AMIGO2, AMPH, ANGPTL2, ANK2, ANO1, ANOS1, ANP32E, ANXA1, AOC3, APBB2, APOBEC3B, APOD, AQP1, AR, ARMCX1, ARMCX2, ASCL1, ASNS, ASPM, ASPN, ATP1B1, ATP6V1C1, ATXN1, AURKA, BBOX1, BCL2, BCL2A1, BGN, BHLHE41, BIRC5, BLNK, BLVRA, BMERB1, BNIP3, BOP1, BRINP3, BSG, BTG2, BTG3, BUB1, BUB1B, C14orf132, C1R, C1S, C1orf115, C3, C7, CA12, CA2, CACNA1D, CACYBP, CADM1, CALML5, CAMK2N1, CASD1, CAV1, CAV2, CBS, CCDC170, CCL19, CCL8, CCN1, CCN2, CCN5, CCNA2, CCNB1, CCNB2, CCNE2, CCNG2, CCR7, CCT2, CD163, CD24, CD52, CD69, CDC20, CDC50B, CDC6, CDH1, CDH11, CDH3, CDK1, CDKN1B, CDKN1C, CDKN2A, CDKN3, CEACAM5, CEACAM6, CEBPG, CELF2, CELSR1, CELSR2, CENPF, CENPU, CEP55, CERS6, CFD, CFH, CGA, CHAD, CHD7, CHI3L1, CHPT1, CHRDL1, CILP, CKS1B, CLDN3, CLDN7, CLEC7A, CLGN, CLIC3, CLSTN2, CLU, CNN1, COL11A1, COL14A1, COL16A1, COL1A1, COL3A1, COL4A5, COL6A1, COL6A3, COL9A3, COMP, COX7A1, CPA3, CPB1, CPE, CRAT, CRIM1, CRIP1, CRISP3, CRISPLD2, CRYAB, CST4, CTAG2, CTSK, CTSS, CX3CR1, CXCL10, CXCL11, CXCL12, CXCL13, CXCL14, CXCL2, CXCL8, CYBRD1, CYP1B1, CYP4B1, CYTIP, DACH1, DCLK1, DCN, DCPH1, DDX17, DEPP1, DEPTOR, DHCR7, DHTKD1, DICER1, DIXDC1, DKK3, DLC1, DLGAP5, DLX2, DMD, DNAJC12, DNALI1, DNPH1, DONSON, DPT, DPYD, DPYSL3, DSC2, DTL, DUSP1, DUSP4, ECM1, ECM2, ECT2, EDNRA, EEF1A2, EFEMP1, EGFR, EGR1, EGR2, EGR3, EIF4EBP1, ELAPOR1, ELF5, ELN, EMCN, EN1, ENO1, ENO2, ENPP1, ENPP2, EPCAM, ERBB4, ESR1, ESRP1, EVL, EXOSC4, EZH2, EZR, F12, F2R, F3, FABP4, FABP7, FADS2, FAR2, FBLN1, FBLN2, FBN1, FBXL7, FCER1A, FCMR, FERMT2, FGFR1, FGFR2, FHL1, FILIP1L, FKBP11, FKBP4, FLRT3, FMO2, FMOD, FOS, FOSB, FOXM1, FRY, FRZB, FST, FSTL1, FUT8, FXYD3, FZD7, GABRP, GALNT10, GALNT7, GAS1, GAS7, GASK1B, GATA3, GBP1, GCH1, GEM, GGH, GIMAP6, GINS1, GINS2, GJA1, GLCE, GLRB, GMNN, GNAS, GNG11, GNG12, GOLIM4, GOLM1, GP2, GPC3, GPC4, GPD1L, GPM6B, GPRC5A, GRP, GSTM3, GTPBP4, GUCY1A1, GULP1, GZMB, H1-2, H2BC12, H2BC9, H3C10, HBB, HDGFL3, HERC5, HLA-DQB1, HMGB2, HMGB3, HNMT, HOXA5, HOXC6, HPN, HSD17B11, HSD17B2, HSP90AB1, HSPA2, HSPB1, HSPB8, HSPD1, HTATIP2, HTRA1, ID1, ID4, IDH2, IDI1, IDO1, IFI44, IFI6, IFIH1, IFIT3, IGF1, IGFBP4, IGFBP6, IKBKB, IL20RA, IL2RG, IL6ST, IL7R, IMPA2, INAVA, IRS1, IRX5, ISG15, ISG20, ISLR, ITGBL1, ITM2A, ITPR1, ITPRID2, JCHAIN, JPT1, JUN, KAT6B, KCND3, KCNE4, KCNMA1, KCNS3, KCTD12, KDM4B, KIAA0040, KIF11, KIF13B, KIF4A, KIF5C, KIT, KLF2, KLF9, KLK11, KLK5, KLK6, KMO, KPNA2, KRT14, KRT15, KRT16, KRT18, KRT19, KRT5, KRT6A, KRT81, KYNU, LAMA2, LAMA3, LAMA4, LAMB1, LAMB2, LAMP3, LAMP5, LAPTM4B, LCN2, LDB2, LDHB, LEF1, LEP, LEPR, LGALS8, LHFPL6, LIMCH1, LMO4, LOXL1, LPAR6, LPL, LRBA, LRIG1, LRP8, LRRC17, LTB, LTF, LY6E, LYN, LZTFL1, MACIR, MAD2L1, MAGEA12, MAGEA3, MAGED2, MAGI2, MAN1A1, MAOA, MAOB, MAP1B, MAPT, MBP, MCCC2, MCM10, MCM2, MCM4, MCM5, MCM7, ME1, MEGF9, MEIS2, MELK, MET, MFAP4, MGLL, MGP, MID1, MLPH, MMP1, MMP11, MMP7, MRC1, MRPS17, MRPS30, MRTFB, MS4A1, MS4A4A, MSH6, MSLN, MSMB, MTFR1, MTUS1, MUC1, MX1, MXRA5, MYB, MYBL1, MYBPC1, MYH11, MYLK, MZB1, NAT1, NAV3, NBEA, NCAPG, NDC80, NDRG1, NEDD9, NEK2, NETO2, NFIB, NHERF1, NIBAN1, NID2, NKAIN1, NKX3-1, NME1, NMI, NMU, NPY1R, NQO1, NR1D2, NR2F1, NR2F2, NR3C1, NR4A2, NRIP1, NRN1, NT5DC2, NTRK2, NTS, NUDT21, NUSAP1, OAS3, ODC1, OGN, OMD, OPRPN, OSBPL1A, OSR2, OXTR, PAFAH1B3, PAICS, PALLD, PBK, PBX3, PCLAF, PDGFD, PDGFRA, PDGFRL, PDLIM4, PDXK, PDZD2, PDZRN3, PEG10, PFKP, PGBD5, PGGHG, PGR, PHGDH, PHLDA2, PIEZO2, PIK3R1, PIP, PIR, PLA2G7, PLAAT1, PLAC8, PLAGL1, PLAT, PLCL1, PLIN1, PLK2, PLN, PLOD2, PLPP1, PLPP3, PLSCR4, PLTP, PMAIP1, PMP22, PNMA2, PNP, POLR2K, POSTN, POU2AF1, PPP1R3C, PRAME, PRC1, PRELID3B, PRELP, PRKACB, PROS1, PRSS23, PSD3, PSMA7, PSMD3, PSMG1, PTGDS, PTGER3, PTGER4, PTGIS, PTP4A2, PTPRC, PTTG1, PVALB, QPRT, RAB31, RACGAP1, RAD21, RAD51AP1, RAI2, RAMP3, RARRES1, RASA1, RBBP8, RBPMS, RECK, REEP1, RETREG1, RFC4, RGS2, RGS5, RHOB, RNASE4, ROPN1B, RPL39L, RPS6KA2, RRM2, RSAD2, RSRP1, RTN1, RUNX1T1, RUNX3, S100A7, S100A8, S100A9, S100P, SASH1, SCGB1D2, SCGB2A2, SCUBE2, SEC14L2, SEL1L3, SEMA3C, SERPINA5, SERPINE2, SERPINF1, SERPING1, SETBP1, SEZ6L2, SF1, SFRP1, SFRP4, SGCE, SH3BGRL, SIGLEC15, SKP2, SLAMF8, SLC19A2, SLC1A1, SLC24A3, SLC39A6, SLC44A4, SLC52A2, SLC6A14, SLC7A5, SLIT2, SMC4, SMN1, SNAI2, SNRPD1, SNX10, SOBP, SOCS2, SORBS1, SORBS2, SORL1, SOX11, SOX9, SPAG16, SPARCL1, SPOCK1, SPON1, SPP1, SPRY1, SPRY2, SQLE, SRD5A1, SRSF11, SSPN, ST14, ST6GALNAC2, STAT1, STC1, STC2, STIP1, STK26, STK3, STK39, STMN1, STOM, SULF1, SYBU, SYNE3, SYNM, SYT1, SYT17, TAGLN, TAP1, TBC1D9, TBX3, TCEAL1, TCF4, TCF7L2, TCIM, TCN1, TDO2, TFAP2B, TFF1, TFF3, TFPI, TFRC, TGFBR3, THBD, THBS1, THBS2, THBS4, TIMP3, TIMP4, TK1, TMC5, TMEM47, TMEM97, TMPRSS3, TNFAIP6, TNFRSF21, TNFSF10, TNNT1, TNS1, TOM1L1, TOP2A, TOX3, TP63, TPBG, TPD52, TPD52L1, TPSAB1, TPSB2, TPX2, TRAF3IP3, TRAF5, TRAK2, TRIM29, TRIP13, TRPS1, TSPAN7, TTK, TTYH1, TUBA4A, TUBG1, TXNIP, TYMS, UBE2C, UBE2E3, UBE2S, UGCG, UGDH, USP18, VAV3, VCAN, VEGFA, VGLL1, VTCN1, WIF1, WIPF1, WLS, WNT5A, WWOX, WWTR1, YBX3, YWHAZ, ZBTB16, ZBTB18, ZBTB20, ZCCHC24, ZEB1, ZFP36L1, ZFP36L2, ZFPM2, ZIC1, ZNF395, ZNF423, ZSCAN18, ZWINT

Column: pone.0108818.s005.xls-L-Gene
Caption: Lists of chosen features and their selection probability (breast cancer). (XLS)  Click here for additional data file
Genes (230): ACE2, ADAM9, ADM, AGL, AKR1C1, ALDH3B2, AMFR, AMIGO2, AMPH, ANKRD36B, ANP32E, ANPEP, ANXA3, ARMCX2, ASCL1, ASPM, ASRGL1, ATP8A2, ATXN1, BAMBI, BCHE, BLNK, BRINP3, C1QB, C1orf116, CA2, CADM1, CAPN6, CCNA2, CCNB2, CCND1, CCND2, CCNG2, CD14, CD163, CDH1, CDK1, CDKN1C, CEACAM5, CENPU, CHGB, CHST1, CITED2, CLDN7, CLGN, CLMN, CNN1, CNN3, COL16A1, COPA, CPD, CRISP3, CXADR, CXCL13, CXCL8, CYP4B1, CYTIP, DDHD2, DDX17, DEPTOR, DHCR7, DLGAP5, DNAJC12, DTL, EFEMP1, EIF2S3, EIF4EBP1, ELN, EPCAM, EPHX2, EPS8, ERAP2, ERLIN2, EVL, F12, F2RL1, FBLN1, FCER1A, FGFR2, FGG, FKBP11, FLRT3, FOLR1, FRZB, FUT8, GATA3, GATM, GEM, GGH, GJA1, GNAS, GOLIM4, GP2, GPR37, GPRC5A, GPRC5B, GREM1, GRP, GSTM5, HACD3, HLA-DQA1, HMGCR, HSPA2, IDI1, IGFBP2, IGFBP5, IL13RA1, IL1RN, IL27RA, ITGB6, ITM2A, JCHAIN, JUN, KCNE4, KIAA0040, KRIT1, KRT16, KRT6A, LAMB3, LBP, LCK, LDHB, LEF1, LRIG1, LRRC31, LTB, MAD2L1, MAGEA12, MAN1A1, ME1, MED24, MEX3D, MFAP3L, MMP1, MRC1, MREG, MS4A1, MS4A4A, MSH6, MSMB, MTSS1, MUC5B, MYBPC1, NEFH, NFIB, NFIL3, NIBAN1, NLGN4X, NMU, NPR3, NPY1R, NQO1, NR2F1, NRIP1, NRIP3, NUSAP1, OGN, OLFM1, OSBPL1A, OSR2, PAWR, PDE4B, PEG10, PFKFB3, PFKP, PHLDA2, PLAAT1, PLAGL1, PLPBP, PLPP2, PLSCR1, PMEPA1, PNMT, POU2AF1, PPIF, PPM1H, PRAME, PRELID3B, PRKACB, PTGDS, PTGES, PTP4A2, PTPN12, PVALB, QKI, QPRT, RAD21, RNASE1, RRM2, RSRP1, RTN1, SCGB1D2, SELENBP1, SERPINA1, SEZ6L2, SH3BGRL, SHANK2, SLC1A1, SLC24A3, SLC25A24, SLC35A3, SLC6A14, SMC4, SMN1, SPP1, SSPN, STC1, STK26, SULF1, SYBU, SYT17, TCF4, TCIM, TDO2, TIMP3, TLE1, TMEM45A, TMPRSS3, TOP2A, TP63, TPD52L1, TRAK2, TRIP13, TUBB2A, UBE2E3, VEGFA, WWOX, ZFP36L2, ZIC1, ZNF395

Column: pone.0108818.s005.xls-Dev-Gene
Caption: Lists of chosen features and their selection probability (breast cancer). (XLS)  Click here for additional data file
Genes (164): ABAT, ABCA8, ADH1B, ADIPOQ, AGR2, AGTR1, ALDH3B2, ANKFN1, APOD, AQP3, ASPN, ATP8A2, AZGP1, BAMBI, BEX1, C3, C7, CA12, CA2, CALB1, CALML5, CCL21, CCN2, CCR7, CD24, CD36, CDH18, CDH19, CEACAM5, CEACAM6, CFB, CHL1, CLCA2, CLGN, COL10A1, COL11A1, COL1A1, COL2A1, CPB1, CPNE7, CRABP1, CRISP3, CXCL10, CXCL13, CXCL14, CXCL9, CYP3A5, CYP4B1, DCC, DCN, DHRS2, DIRAS3, DNAJC12, DRD2, DUSP4, EDIL3, EEF1A2, EGFR, EGR1, ELF5, ERBB4, ESR1, EYA1, EYA4, EYS, FABP4, FABP7, FBLN5, FDCSP, GABRG2, GABRP, GAL, GATA3, GRB14, GRIA2, GRIA3, HBB, HLA-DQA1, HLA-DQB1, HMGCS2, ID4, IFI6, IGF1R, IGF2, IL7R, ISLR2, ITGA8, JCHAIN, KCNH5, KRT14, KRT15, KRT19, KRT23, KRT7, KYNU, LGI3, LTF, LUM, MAGEA3, MAGEA6, MMP1, MMP12, MMP7, MSMB, MUC1, MUC15, MYBPC1, NAT1, NCAN, NPY1R, NR2F1, NR4A2, NTRK2, OGN, OLFM3, PDZK1, PEG10, PERP, PIP, POPDC3, POSTN, PRAME, PROM1, PRUNE2, PSD3, PTPRZ1, RARRES1, RELN, S100A7, S100A8, S100A9, S100P, SCD5, SCGB1D2, SCGB2A1, SCGB2A2, SCUBE2, SEMA3C, SEMA3E, SERHL2, SERPINA1, SFRP1, SFRP4, SLC18A2, SLC1A1, SLCO1A2, SOX9, SPON1, SPP1, ST6GALNAC5, STC2, TCIM, TCN1, TFAP2B, TFF1, TFF3, TFPI2, TMEFF2, TOX3, TSPAN8, UGT2B28, VIP, VTCN1, ZBTB18
